Gene lists read by software from the paper's tables and supplementary files (Rummagene). Names were converted to human gene symbols, whatever the organism studied; row order is not kept.

Genes (16): BCL11B, BMP6, DLX2, FOXG1, FZD9, GFAP, GSX2, LMX1A, MAP2, NRP2, PAX6, PROX1, SATB2, SLC1A2, SLC32A1, TTR
Column: v2.xml-Table_1-Antigen

Paper: PMC5430225
